Paper: PMC8431695
Gene lists read by software from the paper's tables and supplementary files (Rummagene). Names were converted to human gene symbols, whatever the organism studied; row order is not kept.

Column: cancers-13-04483.nxml--Gene
Genes (66): SPAG1, CNTN6, MCM8, SCEL, STOX1, ZNF391, ABCA12, STAT4, SLC7A11, DPYSL3, CX3CL1, SPATA18, LHPP, ZNF239, LYNX1, CCDC106, STC2, POLR3G, COL14A1, PCSK5, PITPNM3, PLK1, ASIC1, SYCE1L, SRXN1, PTCHD4, STRIP2, ESCO2, PHYHIP, RAD54B, KCNJ8, DRC7, SLIT3, RMI2, HS3ST5, ELOVL2, GNG7, TK1, NBL1, CALCRL, EREG, ACSS2, CHD5, F2R, OIP5, TRIB3, ATAD2, TPD52, ZNF862, SNX16, LYPD6, DYNC2LI1, DPF3, ELAPOR2, TEX15, FAR2, RGS20, ISM1, CATIP, KCNK1, ABI3BP, TMEM130, NRXN3, MEIS1, GAL3ST3, HEYL
